Gene lists read by software from the paper's tables and supplementary files (Rummagene). Names were converted to human gene symbols, whatever the organism studied; row order is not kept.

Genes (14): ADCYAP1R1, ARHGAP28, CA10, CARMIL1, CCDC88C, COL19A1, FDX1, FOXP1, LDLRAD3, PDE1C, PLCB1, SEH1L, TNFSF18, WDR3
Column: Table_2.docx-0-Gene
Caption: p-values were identified, and their corresponding gene regions were determined and are listed in **Supplementary Tables S1–S6**  Click here for additional data file

Genes (17): ANO1, ASIC5, ATP5PF, CCDC73, EFHB, EIF3M, FRMD4A, GASK1B, GFOD2, PLCG2, RXFP1, SLC39A8, STAB2, WDR35, WWOX, ZFHX3, ZMIZ1
Column: Table_2.docx-1-Gene
Caption: p-values were identified, and their corresponding gene regions were determined and are listed in **Supplementary Tables S1–S6**  Click here for additional data file

Genes (18): ABL2, ANGPTL5, ARMC9, CDC42, CEP120, FAM237A, FGGY, GRM1, LPP, MORN1, NIBAN1, P3H2, PLCH2, PLEKHA1, RABGAP1L, RAPGEF2, TACC1, USH2A
Column: Table_2.docx-2-Gene
Caption: p-values were identified, and their corresponding gene regions were determined and are listed in **Supplementary Tables S1–S6**  Click here for additional data file

Genes (15): ATP8A1, AUTS2, BCAS2, DGKB, EBF3, MAP2K4, MEMO1, NRG1, PDE4D, PPFIA2, PTPRC, SDHD, USP34, UTRN, WDR1
Column: Table_2.docx-3-Gene
Caption: p-values were identified, and their corresponding gene regions were determined and are listed in **Supplementary Tables S1–S6**  Click here for additional data file

Genes (19): ALG14, APOD, C2CD5, CHST8, CNTNAP4, COL24A1, CPNE4, DTX2, KIAA1755, LIMS1, PRUNE2, RBM44, ROBO1, ROBO2, SLC16A7, TRPM3, VAT1L, XRN1, ZFHX3
Column: Table_2.docx-4-Gene
Caption: p-values were identified, and their corresponding gene regions were determined and are listed in **Supplementary Tables S1–S6**  Click here for additional data file

Genes (13): CES1, DNAH6, DZIP1, GRM5, LHCGR, LRPPRC, LSM1, PEG3, SMARCAL1, SPMIP3, STAR, TFIP11, VIT
Column: Table_2.docx-5-Gene
Caption: p-values were identified, and their corresponding gene regions were determined and are listed in **Supplementary Tables S1–S6**  Click here for additional data file

Paper: PMC10583716
